Paper: PMC3577090
Source: Rummagene, which extracts columns of genes from supplementary tables. Genes are given as human symbols even where the study used another organism, and not in the table's order.

Column: ZooKeys-245-001.pdf-3-OH
Genes (11): ACHE, BSG, CASP4, COX5A, DKK1, ERMAP, PRB1, QPCT, SPARC, UBN1, WHRN
